Paper: PMC12489129 (part 4 of 4)
Gene lists read by software from the paper's tables and supplementary files (Rummagene). Names were converted to human gene symbols, whatever the organism studied; row order is not kept.

Column: 41598_2025_16523_MOESM6_ESM.xlsx-Sheet15_Up_Isoform__RNA-Gene_name
Genes (2192): SELENOM, GSN, PLAA, ARPC4, COG2, NPLOC4, TRAF5, FOXO1, SGCB, TREX2, PRELID3B, POLR2G, YWHAG, SUPT6H, ZNF174, OAZ2, CCDC69, TECPR1, SLC17A5, TNIP1, TMLHE, NXF1, WWTR1, C12orf75, PSMC4, HDGF, USP2, CCNB1IP1, RNH1, SERINC3, CACFD1, DEAF1, MRPS6, BORCS8, LPCAT3, XRN2, ZNF622, PFN2, PDPK1, MVD, EXOG, RNASEK, OPA3, NDUFV3, PLA2G15, UBE2L3, ZBTB35, RRP8, FLCN, MBD6, TAF6, UBL4A, STAC3, IRF2BP2, SGTB, DNAJC16, EOLA1, PGBD5, VDAC2, PPM1N, UCHL3, CYB5R1, PEX7, RASL10B, TUBE1, POLDIP2, HCN2, PSMC1, SEC61A2, NUDT19, EIF4EBP2, LAMTOR4, N4BP3, PHGDH, SAP30BP, ATG101, EAF1, SMG9, ZNF680, TUBA1C, SGCA, WASF1, MYL4, SEL1L3, EIF1AD, MRPL37, DVL2, OCIAD1, SLC25A44, MAP1LC3C, NAA38, TSPAN14, TNS3, CTSB, ACOX3, PIGC, RAB4B, ARMC9, NRDC, CBLL1, BAD, WSCD1, CTU2, BCL7A, SAFB, WDR73, TANGO2, ZNRD2, CDIP1, FAM120C, PPP1R7, ASB1, RBM4B, TEX19, UPF3A, ITM2C, VPS36, USP13, MYL1, MEMO1, ITGB1BP2, OLFML2A, MEF2D, RBFOX1, KEAP1, HDAC5, BIN1, SGTA, ELP3, ANKRD40, TMEM9B, ADPRS, EML2, ACOT2, ANKRD13C, BNIP1, APOE, SLCO3A1, SBDS, NDUFA5, ABLIM3, NAP1L1, TCEAL7, CERS1, SLC8A3, COQ8A, RBSN, C22orf39, MFGE8, TSPAN7, ATPAF2, MT-ATP6, TMEM126B, TPPP3, YPEL2, ACACA, KARS1, SYDE1, TRAPPC6A, EMC10, IGFBP5, SPTLC1, ZNF875, UFM1, ICAM1, GPHN, SELPLG, SUN2, RGMB, PPP1CA, WIPI1, PPP1R3F, POPDC1, MAPK1IP1L, KRT31, SGF29, COX7A2, MIMS2, ZNG1B, SPTBN1, ZNF431, SCD, MFAP5, TMEM59, DUS1L, SARS1, ALDOA, ZSCAN2, DDA1, PTDSS2, CACYBP, METAP1D, M6PR, MPST, DCAF6, MMADHC, JPT1, EIF1B, TAF12, PDXDC1, C3orf52, FARSA, ACTN4, RNF7, CRLS1, URB1, SLC15A4, DHCR7, C10orf88, UBE2E1, HYOU1, URGCP, KNOP1, ZNHIT3, MED27, WBP2, TMEM38A, PTPA, SPATA2L, TMEM147, KLF5, CCNC, BTBD6, RAB28, UNC5B, CYRIB, TIRAP, WDR24, UTS2R, KIAA0319L, ODC1, MPI, SOX11, THBS4, IL32, BLVRA, MSRB3, RAB3A, DUSP14, EGLN3, CYBRD1, SPIN2B, G3BP1, FKBP4, AVPI1, TPM2, SCAF11, CSDC2, BCDIN3D, CMC1, PRKAG2, MTERF2, ZNF3, BEX4, ZSCAN21, FEM1A, SLC7A5, PPP3CC, SLC25A20, ZNF761, CMIP, MCAM, CUL1, BEX2, AGO2, C19orf53, FNDC5, NFYC, POLA2, NEXN, H2AC6, LDB1, H1-2, FDFT1, EPHB1, TMEM109, CYC1, ERCC1, SMYD1, GABARAPL2, BORCS5, VPS37B, CKB, PRDX6, SPG21, PRKRA, CDC16, AGAP3, SDHA, MRPS24, OSBPL2, HSPA14, GTF2A2, PDGFRB, MSI2, KDM4B, PDLIM5, IFITM3, MMAB, TTC13, ZNF641, UBE2G2, TEAD3, KCNE4, JPH2, DUSP28, NANS, HADH, IGBP1, CNN3, GRAMD2B, DCAF5, SHF, SLC12A4, ZNF33A, SLC44A1, NOL3, CASTOR2, DEPTOR, BRF2, UBL5, PDCD6, MRPL21, BCAT1, UBE2F, PSAP, ZNF232, NHERF2, CERS6, SLC2A10, TMEM186, ILRUN, MYL12B, TPM3, FBXW2, STAT5B, AK1, CDKN1C, WDR45, KREMEN2, ETFDH, MFSD2A, ZNF587, KRT34, ZFYVE1, COX6B1, KISS1, ZNF814, THTPA, BRSK1, EEF1D, INTS12, SPATS2, TOM1L2, GEMIN6, XRCC4, POPDC3, DBNL, MYORG, RNF19B, TMEM192, NIT2, RPP30, RAB24, PLPBP, HAX1, RNASEH1, PSMD7, TP53I11, B3GNT8, ASAH1, ENOX1, MORF4L1, VMA21, CSNK2B, ECE1, PRMT1, CLSTN2, DDX3X, RHBDD1, RTN3, APBB1, KDM6B, LRP10, ZFAND5, TUFT1, PRADC1, CASP3, GARS1, UROS, ANK2, TM2D1, HRAS, RHEB, HSF1, ZNF93, TMEM87B, SPTAN1, MRPL2, YEATS2, MYL6B, LDLRAP1, VPS35L, FLOT2, SPATA24, CENPP, TUBB6, BCL2L1, PQBP1, UBTD1, PLA2G12A, PSMB5, SUPV3L1, CYP51A1, TNFRSF21, MSS51, H2AC18, NXN, HCN3, SLN, PJA1, AK2, SERINC2, DNAJB9, MAK16, QTMAN, XBP1, COL11A1, PLXNA3, CPQ, ATP6V0B, COX7A1, BMP8B, RSF1, MYL11, LPCAT4, INHBA, CHRND, NDUFB1, TMEM177, MCRIP2, COLGALT2, ZNF416, C9orf85, MSC, DCAF10, RPS19BP1, BRPF3, MANBA, FADS2, RABEP2, GALNS, CCDC32, GPRC5B, ARHGAP10, GPAT4, MACROD1, SEPTIN5, LIG1, ICAM4, SLC25A13, HSPB8, ERBB3, G6PD, MAPK12, TCAP, PLD6, SC5D, SPIN2A, ABLIM2, CHCHD10, LMO7, BMP1, ERG28, HS1BP3, ZNF778, KRT80, MPRIP, SGMS1, LPIN1, PDLIM3, TRPC4AP, RNF121, ELOC, DNAJA2, MSN, MYOZ2, PCDHGC3, UBE2D3, TULP4, CIRBP, TIMM23B, CFDP1, VASH2, VGLL4, MPZL1, TNNC2, GRHPR, NAT9, PRMT5, BROX, QKI, C15orf61, WDR20, RBM28, VEZT, PANK4, TRMU, ZNF623, CRIP2, HCCS, NES, TRMO, C15orf40, EPDR1, BICD2, DDX56, CCDC43, ZBTB25, STRN4, FBXO10, ANKRD46, PDCL, CEACAM16, TCP11L2, BUD31, TFCP2, SLC31A1, SQLE, ZBTB17, SLC4A1AP, RHOC, BTBD9, NINL, GRN, LRRC56, STX2, SORT1, HEMK2, MED31, WARS1, PINK1, NR2E1, ITGB3, ZGPAT, FNBP1, DVL1, PIK3C2B, VAMP3, TUBB2B, CAVIN4, KCMF1, B3GALNT2, TPMT, CCDC141, PLEKHH3, CCDC28B, XIRP1, ADARB1, NINJ2, VHL, HIRIP3, NPIPB11, ARL4D, ZNF530, CRYAB, WDR70, OTUD3, MAP1LC3A, ATP6V1E1, NPIPB4, MARCHF6, TRPM3, USF1, NBR1, MFF, CLN8, CILP, ANKRD2, ACVR2A, ENO1, KNSTRN, HSPB1, TMEM9, GADD45A, EIF2S2, ZNF195, TAGLN, TMEM134, GTF2H4, KDM1B, FASN, CHMP5, RAPGEF1, ZSCAN16, NUP62, ZPR1, AK6, MED8, TFG, C2CD3, FAM20B, FMOD, STK25, MAST4, IRF2BPL, POLL, TMEM150A, ARMCX2, TDRD7, TRAF4, ATP2A2, TRUB2, RPH3AL, UBE2D4, HDLBP, EXOC7, SDR39U1, PNO1, CORO7, GDF15, ABAT, PPP2R5B, SPAG7, VAPA, THAP6, RGS2, GNG5, FAM151B, PLIN3, ZSCAN9, STYXL2, ZNF556, TRPV2, GPC1, NSDHL, CSTB, AAR2, ITGB1BP1, C1orf74, METTL6, TMEM169, GTF2H5, HDIP1, NFKB2, SH3BGR, DES, KLHL30, PSMD11, TPGS2, ZNF394, PIR, PHKG1, HSPA8, C1orf216, DAPK3, TSPAN3, ARAF, EIF3L, SERF1B, C11orf58, CLPTM1, PPP3R1, OTUB1, MYBPH, EIF3G, TMEM220, STAMBP, PPM1H, MAP6D1, NDUFAF7, TP53INP2, ROGDI, PSMC3, COMTD1, NUPR1, PRMT2IP, PITX1, HSPA12A, APBA3, PCYT2, FTL, ZHX1-C8orf76, STX1A, HDAC9, HOXA7, RANBP10, NRBP1, SBF2, RANBP1, DMAC2L, FOXO6, TSC22D1, LRSAM1, RAB7A, UBFD1, DORIP1, ZNG1F, YIPF3, VPS45, TEAD2, CDC26, MRNIP, ACOX1, MAPDA, NAA10, SYNC, SPON2, PCYT1A, STN1, AP5Z1, MTFMT, C1orf198, DGLUCY, DDAH2, TP53INP1, JKAMP, GYG1, KPNA6, ESYT1, EHBP1L1, FBXO25, VWA5A, SRPX2, ABITRAM, PPP1R3B, PDCD2L, MRTFA, DERL2, AP5S1, PRICKLE3, CDKN2B, ANAPC7, GATM, PCGF5, OSGIN1, ZNF234, GRSF1, ATP6V0A2, OXNAD1, NR1D1, TRPM4, ZNF124, VSIR, WTIP, EEF1E1, CIAPIN1, HAGH, SPEG, TP53RK, MCRIP1, PHETA1, ADAM17, TTLL4, RNF122, RARRES2, SQSTM1, NGRN, DCUN1D5, CEACAM19, MAP1LC3B, MDK, CREM, FUCA2, ABCB6, ATF7, PTGES3, MXRA5, COPS7A, EMG1, LYSMD2, HDAC8, ALPK3, RNF11, PVR, SRF, ABCF2, PPID, TRIM8, KLHL25, NOP16, HSPB2, MITD1, COPE, RALB, PSMC5, TBC1D1, NOL9, MYO18A, SNX29, ITPKC, FEM1B, CCNDBP1, OBSL1, HYPK, AGFG1, PGS1, MYCL, GOLGA2, COX5A, STIP1, MAGED4B, TSFM, ITGA11, PTK7, CFLAR, FLII, MAPK14, COPS5, EIF4G1, GET4, SIRT2, VASN, RHPN2, LSS, TUBA1A, TXNL4A, AZIN2, SPSB4, NPIPA9, CAPRIN1, TMBIM4, NUP42, TTC17, EPM2A, JAGN1, IGHMBP2, TRIM55, ARL16, SLC25A25, SFRP4, RIT1, CDK2AP1, TSEN54, TMTC4, PDHX, SLC39A7, TTC9, SLC30A5, DAG1, FIS1, FAABTP, TTLL5, MLF2, MCF2L, BIN3, ATP6V0E2, PDCL3, TRPT1, DERA, NDUFV1, MTURN, SLC6A6, COL16A1, PRMT2, GDE1, MISP, PSPH, LENG1, FOXJ2, RPL5, ACO2, GYS1, KLHL41, CCDC102B, KIAA0513, DLAT, TNFSF4, ZNF207, ADAMTS9, RAB15, ZNF7, ERGIC1, CRMP1, FHIP1B, NDUFV2, UQCRFS1, FAM229B, SNURF, MRPL14, PSMB1, CNPY2, COA4, GSG1, RBBP4, TOLLIP, IGF2, PLAGL1, RABGAP1L, LMOD1, CCZ1, CLCN6, GPX3, DRC3, CEP68, PET117, RBMX, CREB3, ERI3, DUSP3, SLC41A1, DHCR24, AFG3L2, BTN2A1, TTC24, HSFX4, SATB1, PROB1, AKIP1, CD46, IDS, GRK4, MYADM, SERTAD3, SCO1, IMPDH2, ADIPOR1, NDUFA13, RIC8A, ZSWIM7, STT3A, SRGAP2C, TIMM44, GDF6, KRABD5, SCAMP3, PFDN2, MMP11, ANXA6, C8orf58, CDKAL1, RPN2, MLLT11, DDIT3, SLC60A2, ZFHX2, MAP1A, CREG1, GPD1L, TKT, NOTCH3, OSGIN2, RASSF3, FABP3, ITGB1, SLC25A42, FBLIM1, PCGF3, IRF9, RPP14, FSD2, GPX7, RAPSN, TMEM185A, MTHFD2, CCDC3, KAT5, TOM1, PLCD3, TAS1R1, CEMIP, CTNND1, MYH2, CCDC106, HSPB3, MTFR1L, CCT4, ATG16L1, MAP4, DIP2C, SDHC, FAM76A, SEC13, ACTR1B, POR, DNAJB2, EIF5, KLC1, UNG, FLVCR2, RASSF4, TEX264, ATXN1, ASCC1, ARHGEF39, SNRPA1, ELP1, COPS3, PLIN2, CAV3, COX16, MID1IP1, SLC45A3, KAT14, SMC6, BTG1, GCAT, SSNA1, PTGR1, SLC67A2, DNAI4, CDC34, RFX2, HYAL3, ABHD4, FOLR1, BUD23, DHRS7, GPKOW, NUDT16L1, PXN, SMDT1, NDUFAB1, C14orf132, ATP6V0A1, DSTN, NAP1L4, MTRR, LAD1, AGBL5, TOMM5, IFFO1, EVI5L, LRRFIP1, HMGCS1, H2BC21, MOSPD1, LARP6, CCDC107, SLC25A4, INSIG1, SCYL1, NPIPA7, RNF144B, FADS1, MYOM2, IFITM10, KIF1C, RANGRF, SORCS2, RABIF, USP14, ZNRF1, SEH1L, ULBP2, FHL3, CYB5B, COX4I1, MYL5, R3HCC1, CSNK1D, RHBDF1, PPME1, HSD11B2, HACD1, NREP, AQP3, SSBP3, H4C8, JAG1, STAB2, FHL1, RPS18, SS18L2, SHISA2, IFNAR2, OSBPL6, RMND5B, MOAP1, SPCS2, TMEM132A, CARMIL1, BOK, PHF23, ZNF280A, THUMPD2, CHPF, RWDD3, ANKRD1, PRR5, SNRPN, RAB40B, COX6A2, ZBTB47, ZNF764, ATP5MF, RPL10, SUPT3H, ARMCX3, FAM161B, JAG2, SYNPO2L, MRPL20, FGFR1OP2, SLIRP, NAT14, PLD3, ATF4, ZNF668, POLB, PRCC, ITGA9, PGF, HES4, NBPF20, COL1A1, SPRY2, TMEM63A, E2F6, CDV3, CD81, BBS2, LMAN2L, ARPC4-TTLL3, SVIL, TDG, FAM220A, ADO, SRM, REEP5, CD99, ETFA, CARD6, BLOC1S1, MFSD11, SELENOW, COX17, RABEP1, SSPN, DVL3, GCDH, MRPS7, POLR2D, ZC3H8, CDK2AP2, TRAPPC2, ABCA3, ZNF516, EEF2KMT, ABTB2, BRMS1L, RGS16, RAB4A, MTX2, HES1, UCK2, ANGEL1, CHMP3, TTL, DTX4, DYNLL1, PNKD, FMNL1, POLR2J3, HIF1AN, CEBPZOS, C5orf63, USP18, ATP6V0E1, VAC14, THEM6, NQO1, CNBP, SPHK1, MTA1, HMG20A, CSNK1G1, FDX2, MRPS11, SNX15, GYG2, AGBL3, ERBB2, DRC10, INKA2, GGT7, MAGED2, PDHA1, PLPP7, HEY1, TSG101, RNF130, ATP6V1H, FADS3, MAST2, PGD, ENOX2, FBXL12, MAPRE1, FAM151A, NFATC1, PAAF1, IFTAP, GABARAPL1, TMEM11, BGLAP, RACK1, BRI3, GPATCH4, SYPL1, SLC25A3, SNAPIN, RAMP1, SNX19, CFAP410, NARS1, CMC2, PPP1R15A, H2BC12, TGFB3, REEP2, AZI2, CCDC18, C16orf46, HNRNPC, LAMP2, IGFBPL1, CCAR2, ETFRF1, VTI1A, THAP8, NUTF2, ZNF589, BKGD, CRIP1, SLC35G2, SNTB1, RTN4, MYL12A, RABGGTA, HUS1, BCR, BAG6, SUPT7L, PCYOX1, FAM78A, ST6GALNAC4, PABIR1, EIF3M, CHST7, STAG3, NARS2, HSPB6, MPV17L2, WASF3, PLXDC2, TMEM97, BLCAP, TRAK1, TIMM17A, MKNK1, ACOT8, UBASH3B, PIH1D1, GABBR1, XG, MAPK8IP3, UBQLN4, NAA60, SPCS1, CARD19, HSD11B1L, U2AF1L4, SH3KBP1, PPIA, PRDX5, BLTP3A, LRFN4, CTSA, RPS6KB2, CDADC1, C1QTNF2, TIMM10B, SFMBT1, COL5A3, CAMTA1, CTH, ZFAND6, VPS28, MTRES1, MGST2, DAP3, SCFD2, POMP, TGFB1I1, SLC25A23, BCKDK, CASKIN2, KDM2B, PKDCC, UBE2A, ACAT2, DMPK, TXNRD1, PLEKHG5, SNX3, SRPK2, SBK2, LNX1, RPS6KA2, PNMT, CALM1, AFP, UNC79, UBQLN2, PLXNB1, RPA2, COQ5, CAP2, BHLHE40, INPPL1, UQCC6, OPHN1, PLAAT3, DYNLT3, AKR1C3, TEP1, TMEM179B, AKR1A1, RWDD2A, MYMK, COXFA4, SLC16A2, SGCG, THSD1, TRAPPC2B, FANCD2, DEFB103B, IGSF8, TBC1D8, RNF25, SLC25A33, MSMO1, AFMID, ZFYVE26, MTMR12, IRGQ, UTP23, PHYH, TNS1, TALDO1, COA6, BMP8A, SEC61G, CHRNB1, PGPEP1, SRXN1, NOP10, AFAP1L1, PKM, MAX, UBE2W, TERF1, COA1, PNPLA6, ACOT13, MTPAP, TSNAXIP1, ANAPC5, PM20D2, ANKRD39, SMG5, VANGL2, CWC15, KREMEN1, TMC7, PSMD4, RNF217, GMPPB, DIRAS1, FBXO9, ARHGEF2, FXN, HIPK3, ACSF3, PACSIN2, ACAD11, MYOG, GSDME, ZNF827, ZNF44, SEC14L1, SLC35E3, POLR2F, EIF2B1, VSTM2L, ZNRF3, GEM, CYB5R3, SCO2, C11orf24, ALG12, TP53I3, YME1L1, CRLF3, LMOD3, STAM, COMMD3, NCBP2, KCNS3, TRAF6, EPHX1, VPS37A, WDR77, CBX8, ENO3, NIPA2, ABHD15, PPP2R3B, KLHDC8B, SEMA6A, TMEM50A, LGALS3, ARHGAP23, TTC4, ANXA7, ZNF561, PACS2, MAD1L1, CIAO2B, PPP1R12B, SEPTIN11, ACIN1, NME1, CDC42SE1, ARID5A, PRKAR1A, MAP1LC3B2, NFKBIB, RELL1, JAM3, SETD4, DTWD2, NCKIPSD, WDR45B, CDK20, NUDT9, ARL17A, STBD1, PIP4P1, FASTKD4, MICAL1, GTF3A, TGM1, PHF1, TIMM8B, RIPOR2, PLK3, TYW1, ACOT7, AHSA1, SPOP, TLCD2, TIMP1, PLGRKT, CTXN1, ZBTB49, GRAMD4, VRK3, PRORP, CD151, C1D, ARL5A, STARD4, TRMT2B, GOLGA8B, BORCS6, CAMSAP1, RNF10, NUP88, BYSL, NPIPB13, POLR2L, CTIF, TRAFD1, C1orf105, MRPL10, RELB, EGFLAM, KLHL21, NDUFAF2, EIF4E2, BID, H2BC11, AMACR, ZNF433, GRB2, ITFG1, TMEM205, BCL6, SHD, CMKLR1, C1R, KIF3C, ADCK5, ADAM23, TPM4, OXSM, PSMA7, FDPS, CORO6, CAMTA2, TPD52L1, CCNY, DUSP16, PRXL2C, ZNF721, SPATC1L, RRAGC, DGCR6, YPEL5, MRPL16, BCAM, ADISSP, KCTD7, DDO, BCAS4, DCXR, BCL2L13, HECA, WDR18, EOLA2, SMPX, TMEM120B, P4HA3, ELAC2, SNU13, ARHGAP6, ATP9A, LIMK2, SMIM10L1, RBM4, DACT1, TNK2, ITGA3, ST8SIA2, SHQ1, SNX21, STK38, ATP1B3, SCARB1, SERPINH1, MYL6, GEMIN7, CHAC1, RTN2, EIF3C, CCDC9B, CLK3, INKA1, SGSM3, KLC4, TNNC1, SMCO4, CPZ, ACAP3, PNPLA3, TIAM2, ZHX2, GLRX2, COL14A1, ALKBH7, NUAK1, PFKM, IPO13, SLX9, DDB1, ZCWPW1, FTSJ1, PITX2, UBE2B, ENDOG, PHYKPL, DIMT1, UBA1, CLCN5, WNT3, DENND6B, DPP7, TRIM16, NDUFA3, RAB6B, SIRAL2, RIIAD1, NID2, FBXO34, SGCD, SERINC5, HLA-A, TINF2, POLR2I, POMT2, ING1, LAMB3, RAB3GAP1, ABCF3, ST6GALNAC6, STAU1, LTBP3, ACOT9, TMEM120A, IER3, VDAC1, SEPTIN9, RPL26L1, DNAJB11, TP53BP1, SLC36A1, EIF4ENIF1, UBE2E3, CHTOP, ME1, NFKB1, PLPP1, NCAM1, PPM1K, AIFM2, MPP3, PDRG1, POLR1D, SH2B2, INSR, KRABD4, ZNF274, RNF24, ZBTB7A, TRIM72, CHPT1, RHBDD3, HAPSTR1, ACTC1, RPL9, KLHL9, SLC12A6, SCG2, ARMCX6, SLC66A2, FGFR4, RBM5, ACOT11, RAB7B, SIKE1, NEIL2, ETFB, SH2D4A, JMJD7, H1-0, RBX1, ARHGAP39, PTGDS, CTTN, PHPT1, DYM, GTF3C1, BCAS1, DOK7, KLRG1, TET3, ABHD17B, JMJD6, CDKN1A, COQ9, CD63, DCLK2, PKMYT1, SCN1B, KCNN3, KIAA1549, EXD3, ZNF302, RUSC2, SNAP23, ARIH2, FXR2, CDH15, DLGAP4, ARHGEF17, ZNF677, METTL21A, KCTD13, GMPR, MRAS, SWI5, TMEM117, LSM11, SLC7A1, PI4K2A, RMDN1, MCU, TDRKH, PACC1, CBLB, ZNF384, KMT5A, RNF227, MICA, SFXN3, ABCD1, GOSR2, SMARCD3, MAP3K10, CLTB, MAGED1, SLC20A2, SLC19A1, ZC3H3, ANKRD9, HARBI1, TMEM86A, DKK3, LRWD1, ANAPC11, CDC42EP1, CTNNA1, SLC33A1, PYCR1, SMYD4, HEXA, BTF3L4, SLC22A15, MVB12A, FBXW4, HES6, INF2, KCNJ12, RNF187, TCAF1, TESK1, APOBEC2, DOK3, AP3M2, RAMACL, IDH3A, PPIC, POU6F1, TIMM23, ABHD16A, MYH1, LONP1, LCMT1, CHCHD5, CNNM2, DCTN3, PFDN4, ITPA, TCF25, FBLN7, SLC66A1, HSPA1L, SNAP47, PRUNE1, UBE2J1, COPS6, TSPAN6, LEPROTL1, ARMCX1, TLN1, GDF1, FBXL3, UBE2D1, NATD1, BSG, PSEN1, DTWD1, ASNS, SLC26A6, SPRED2, SUSD6, GATD3, CDKN2C, TSPAN9, IGFBP7, HTD2, AKIRIN2, BRF1, FAM174A, ZNF106, SHISA4, TPST2, NFE2L1, TNNT2, GID4, GPATCH1, H2BC4, TRO, ABR, EIF4A2, NFKBIE, DYNC1LI2, ATP6V1G1, C17orf58, MTHFR, SREBF1, IKBKG, EIF2B3, RAET1E, DUSP22, CHRNG, ATP1A1, VAX2, CRELD1, SDHB, HTATIP2, PLAAT4, IDH3G, DDX5, NHSL3, CNOT4, MARS1, FAM227B, MAP3K7CL, TTLL11, MYL2, CARS1, CCT2, MICU1, LRRC1, DNAJB6, TMEM53, NECAB3, YKT6, TSPAN13, IFI6, PRKAB2, SOBP, SSBP4, KATNIP, FBXO32, OGFOD1, TPP2, PDLIM7, UQCC4, NUDT4, EDC3, COQ10B, KIF13A, ARHGEF7, FYRD1, L3HYPDH, MICOS13, NAA80, SLC40A1, TYRO3, FAM171A2, NPTN, NFIX, UTP14A, NEU1, C1orf50, NCDN, DGAT1, WWP2, SETD7, TMED2, PCBD2, PET100, GLRX3, MCUB, GPR153, NDUFAF1, ADAMTS4, OSTC, ATP6AP1, PPP3CB, ZBTB18, TNFAIP6, DCTN2, EPS8L1, ZSCAN30, PSMD5, APOL4, F13A1, IDI1, SRPRB, SDC2, ZNF593, RPS26, AOPEP, ARMH3, PEX2, REXO4, UBE2K, ZNF408, SCCPDH, MRPS12, MOB1B, KATNBL1, GORASP1, GGA1, TBX15, TICAM1, LTAP1, DECR1, ZNF548, LONRF1, PTS, E2F8, NXPE3, TSPYL4, RNF41, SEPTIN8, H2AC19, SDE2, TAF13, NDFIP1, VPS26C, ARRDC1, GGA2, ENSA, WASHC2A, MRTO4, PDHB, EZH1, CYSTM1, HADHB, DNAAF2, METTL1, ACYP2, UST, GSTM3, OLA1, HBEGF, GET1, UCP2, PHF20, EIF3I, C19orf12, NMT1, ZNF287, ZDHHC5, PMS1, PIGS, DIPK1A, SNX17, COX7A2L, UBE2H, ADAMTS14, KLF7, ATP6V1C1, MMP15, CRPPA, BECN1, MTOR, ORAI1, YARS1, TEX30, VAT1, HSF2BP, DUSP6, NPC1, FAM177A1, NAXE, MORN1, ZDHHC9, SETD3, UBE4B, CCDC86, ATF5, ACTA1, BRD4, CHST3, MAPRE3, SYNGR2, PTPN21, MCUR1, FAM219A, PCDHB8, PSAT1, RPS8, TSC22D2, SCML1, NMT2, CLIP3, ZNF28, NACA, NAA50, MOCS2, ZNF138, PSEN2, TCEA3, CDH2, EPAS1, NPIPB12, EIF5A, TIMM8A, FAM89B, POLD2, CPEB4, TNNT1, HINT3, PGLS, SLC1A5, ACSF2, AAMP, CACNG6, PCK2, PHLDA1, ASB8, ZNF286A, TOP1MT, PARVA, MRPL41, RHOB, EFEMP2, MEGF10, MEA1, CFL2, ANKZF1, EEPD1, PER2, SERF2, MAP7D1, OR7A5, UTP4, CAVIN3, ARL8A, GARIN5A, MFHAS1, CIPC, TAX1BP3, EIF2B2, MESD, PLPPR2, HMGXB3, MIEN1, HM13, NPIPB3, SERPINF1, TPM1, PYCR3, CASS4, JOSD2, STK38L, KLHL22, TPI1, S100A4, NFX1, CAMK2G, PLPP5, FPGS, INPP5A, ATP5F1C, TRIM45, MYF6, ARSG, CUEDC1, RTL8C, BOLA3, ITGA6, FNDC1, MED16, GRK3, PHTF1, RPAIN, DNAJC12, BOP1, GOT1, EHD2, MTERF4, ST8SIA5, SEPTIN6, EIF2B4, MVK, TMEM230, STOML1, C2orf76, SNRNP35, OGT, UCN, LHX4, TRIB3, ADSL, ITPRIPL2, COG4, DNAJB5, PUF60, SLC44A2, PTP4A1, RNF146, CLCN4, CHRNA1, PDLIM2, FBXO27, TUBB, ZBED5, CACNG1, OPLAH, TMED4, PPHLN1, LIMS1, OGDH, ZBTB48, MEGF9, PPP1R27, ASPNAT, CCDC97, GTPBP6, KLHDC3, HOOK2, RCOR2, GDPD5, KLHL12, DBNDD1, CEBPG, TXLNB, PPARD, NUP93, SEC61A1, DMAC1, ANAPC16, DISP2, MYPN, DYRK1A, FERMT2, FSD1L, RPL35, PPP2R5A, ANKRD10, SLC1A4, AGO4, ITGA7, EXOC3, TMEM167B, TSLIG2, BRD3, PIPOX, MIF4GD, YTHDF2, ATOSB, MRPS5, GALNT11, DYRK2, KIAA0930, PPA2, NBPF1, RSPH10B, RDH11, CDC42, LAMTOR5, PMVK, DPY30, PTRH2, HSPA5, SRGAP2, ZNF226, COMT, DNALI1, LIN7B, ISOC2, LYRM1, LAMB2, ADAMTS7, TNNI1, CMTM7, SH3YL1, INO80C, NIT1, SLC3A2, ARVCF, MYL9, TBX2, TEAD4, MTCL1, SNRNP27, MACO1, ANKRD34A, EPC1, DAD1, PEX6, TMX2, HJV, SHLD1, MREG, ENHO, SRP72, KCNG1, CFAP68, ARL8B, GRINA, SKP1, ACTR10, RNF14, NOP2, DBI, SYNJ2, TRAPPC2L, CDC42EP2, TMCC2, ANTKMT, PIN1, COQ10A, HSPB7

Column: 41598_2025_16523_MOESM6_ESM.xlsx-Sheet16_Mix_Isoform__RNA-associated_gene
Genes (830): MRPS26, THOC3, ZFP64, TGFB2, DTX3L, LGALS3, IVNS1ABP, COL4A1, NUTM2B, PXMP4, TIMP1, SUMF2, COA6, BCL2L13, SOX4, INVS, VPS11, NUAK2, SLC38A7, CCDC80, PPCS, NPIPB2, FNDC3B, MKNK1, RFC5, FAHD1, MAD2L2, IRF9, PLSCR1, ACTG1, LRRC23, THBS4, RBX1, SAMHD1, SLC2A10, GYPC, SMIM29, SMARCAL1, HILPDA, NOD1, PIPOX, MBTPS1, CENPP, SAP30BP, MTHFD1, SGK1, JUP, CFL1, SMIM11, NPTXR, KDM5B, FNDC4, PHPT1, TPTEP2-CSNK1E, UBAC1, RNF24, MPPE1, MORN4, ACYP1, NDUFA7, STK32C, RETSAT, TMED5, STAT2, DKK3, ACYP2, ING5, KIF3B, SCG5, ALAD, S100A13, RAD51, SPDYE12, TRIM25, ZNF814, ACTMAP, ETFBKMT, PIGC, DOCK3, MRPL22, SPCS1, COA1, MANBA, TYW2, CCDC167, C1QTNF6, AKR1B10, ATPAF1, PIERCE1, CIZ1, SOX9, RUFY3, FTH1, FIBCD1, CEP72, UBA7, CLMP, PIP4K2C, PTX3, STEEP1, FBXO36, TYSND1, UTP15, FHL2, LHFPL6, TXNDC17, ZNF254, ELP5, TAGLN2, ERGIC1, TSC22D3, HMGB1, BRMS1, TUBB3, ZNHIT1, CDH13, BPHL, TP53I3, RNF14, CCDC50, FUS, AMZ2, ASCC1, CAB39L, UXS1, MTX1, PIM3, TMEM98, FIS1, GCSH, ZNF250, BMERB1, DYNLT1, RPA2, APBA1, GNS, HDLBP, COQ7, SUSD1, ANKRD10, GSTP1, STOM, KLF11, FBXW9, FAM229B, CMBL, SPNS1, ATG10, NIF3L1, MED19, REXO2, CAP1, HOXB9, NFE2L1, CEP41, TCFL5, ZNF20, LY6E, SLC20A1, WHAMM, SP110, CALCOCO1, ENDOV, AP4B1, AIDA, UTP6, ZDHHC16, PODXL2, ZFPL1, MRPL34, MADCAM1, TRAPPC10, PKIG, ICAM3, PIGV, FAXDC2, NOTCH2NLA, IGFBP3, PBX3, IGF1R, AMIGO2, INHBA, MARCKS, OSCP1, KIF27, ALOX12, TMEM167B, EIF4G2, PFDN5, NAAA, PRPSAP1, RPL8, TMEM143, MGST2, NUTM2E, CEBPB, EID2B, CLTA, LIMS3, ZNF738, KHDRBS3, SLC25A12, ACADS, MLYCD, MLKL, STN1, PPP3CB, LZIC, VDAC1, TMEM116, CHCHD2, NSD1, CD9, GFOD2, CXCR5, PCNA, ABHD14A, CEP89, UGP2, FN1, TMEM91, OXA1L, CTNS, PDCD7, NTPCR, RPS13, TRIP4, APCDD1L, WASHC3, RCAN2, MRPL18, COQ5, AKR1C2, DDB2, GALM, REX1BD, PRKX, C1orf35, NTAN1, MPZL1, PML, AKR1A1, GM2A, HGSNAT, PDE6D, LYRM9, CAMK1D, RAB2A, WDR55, MRPL23, AQP11, DPY30, PLPP5, GCLM, CTSL, LY96, NRBF2, PIGZ, ATOX1, ACOT8, SESN2, PEX14, TKFC, ANAPC16, CXCL16, ADAM12, PFN4, HAX1, DDX5, LSM6, UQCC2, TM9SF1, TMEM127, TMEM14A, RIMOC1, TTC9C, MTFMT, ZNF714, MRPS11, MAX, LRRC20, TMEM219, GAPDH, ZC4H2, TIPE3, PROS1, CALHM2, WLS, SEC61G, ANKRD9, CD59, SERPINE1, E2F7, IFT22, RHOA, ATRAID, ACP6, ZNF577, HLA-C, GSTK1, CNN3, ZNF626, RNF8, USF2, FBXO42, ACAP1, LHFPL2, KIF3C, PIERCE2, OCIAD2, GLMP, LIAT1, KIF9, CARS2, DUT, NPIPA3, KRT17, LRRC51, COX5B, HDHD3, REPS1, GPR137B, APOBEC3F, PPP1R11, SHFL, MIMS2, PDLIM7, SURF6, KCNH1, CD63, MEST, ZNF79, EZH1, VPS39, VEGFA, SLC26A1, PARP10, TUBGCP4, JCAD, MRPL36, UCK2, PSTK, METTL26, ANGPTL2, PLEKHF1, PAM, ORAI3, AP2S1, FGF2, CIAO2A, ARL6IP4, CSNK1E, MINDY4, B4GAT1, NRBP1, LIMS4, C1orf56, SRRD, CDKN1A, ZNF506, MARCHF4, CARS1, LDHA, NHEJ1, CPE, HOXC9, RTN3, PPP1R21, GLOD4, SNAPIN, ANTXR1, BPNT1, ISCA1, BTN3A3, DNAJC17, TPM1, FBXO22, CPNE1, RAD9A, ZBED3, ANXA9, HMGN2, ST7, AKR7A3, B9D1, SOAT1, ALDH7A1, SLC49A4, MAPRE2, LARP6, NIPAL3, TMEM14B, PRKCE, ISLR, KRT7, PPP2R5C, CTDSPL, RBBP4, SOD1, NFS1, CD47, YIPF4, EIF4EBP3, ITGBL1, PET100, TRIM68, TTC39C, SERPINE2, STX3, SARS1, UPP1, CAMLG, PHAF1, NUB1, NIT2, SV2A, RBM4B, MYLIP, COMMD9, PCNX2, POGK, MAST2, BSCL2, CYP20A1, THOC7, CYB561A3, YKT6, TXNIP, NDUFA10, ZFP90, G0S2, GALNT16, SLC6A8, KAT7, IFTAP, GNPAT, GLA, ACADVL, ADCY3, ISG15, COL4A2, PTDSS1, RTN4, LDAF1, MAT2B, KRABD4, PTGR1, PTCHD4, PACC1, LOC102723553, WDSUB1, ARHGAP31, HMCES, ZNF337, AZI2, USP30, CCZ1B, DUSP3, PSMG4, IQSEC2, PMAIP1, CUTA, JMJD8, GSTM4, DNASE2, NCAPH2, PIP4P2, C1orf53, ZKSCAN4, SLC5A3, COX10, APOO, TP53I13, HELZ2, APLP1, PEX11A, TMEM244, AGTRAP, ZNF528, GNB5, DOP1B, ANXA2, SMYD4, GPI, TSTD2, ANKH, NFIX, CALCRL, SLC43A1, COA5, APOL6, PDXP, FAHD2A, ASTN2, ZZZ3, DNAJC1, TREX1, MFAP2, UXT, DHX58, OCRL, NOTCH2, IFIT1, PDSS2, TIMM8B, TVP23C-CDRT4, TRUB1, PTK2B, METTL16, GALK2, TAF9, PLXND1, RNPEPL1, ENOSF1, HSCB, CKLF, SH3BP5, ABCC5, IFI35, AOPEP, BTD, ALDH2, SPR, RPL7, NDRG3, DNAJC12, SQSTM1, PHGDH, CEP19, VPS52, OAZ1, RILPL2, TRIM69, PSMB8, CCDC24, MCEE, SIK2, DIS3L, C17orf75, C12orf76, SH3BP4, PNMA8A, DGLUCY, RSPH3, QDPR, TNPO3, EZR, SHISA5, CENPS, SLC35G1, SEC11C, MROH1, RABL2B, IFITM10, ETV6, THEMIS2, LLGL1, TMEM107, LRP3, TOR4A, NECAP2, FOS, CELSR2, ALAS1, SLC9B2, RNH1, NNMT, ERCC1, PAM16, DUSP2, RTF2, BTN3A2, C22orf39, TMPRSS5, HYKK, ARID1B, HNMT, TSLIG3C, PPP1R3E, UVSSA, TSHZ3, TCF20, ARIH2, NQO2, SAT1, IRAK2, GARS1, NTMT1, FN3K, UBXN8, SNRNP35, TMEM183A, CBLN3, MEX3A, MRPL9, NUTM2A, AGPAT4, DTYMK, ATP5F1C, TMEM54, TUSC3, GAMT, EMC1, EFNA4, RILP, LMO4, ANAPC5, CLNS1A, AK5, ARL16, NEU3, B9D2, DDX55, KHK, POLR2G, TMEM106C, PGAP4, AAMDC, ERP29, RNF114, IFI6, UVRAG, MORN2, GBA1, PATL1, RAB3B, DNASE1, DECR1, IGFBP7, MIPEP, CISD3, C3orf18, ZNF592, NR2F1, BTN2A2, MPP1, FBXO6, NPC1, ZNF83, HNRNPK, SMAD7, CYB5D2, FRAT2, DYRK4, KCTD17, DEGS1, POLH, SMIM14, ADRM1, SH3RF3, LIN7B, STK24, NENF, ADAM15, VAMP4, MARCHF5, VEGFC, ARMC2, TM7SF3, SLC31A1, MYCBP, RAB3D, VDAC3, GNPTAB, C17orf58, HOXB7, SFXN1, MRPL51, CAMKK1, DDX60L, UROS, PPIH, ADSS1, LETMD1, SYNRG, DUSP18, TESK2, VMP1, SPON2, SQOR, SNUPN, TRIM14, PLEKHM3, WSB2, P2RX4, BST2, ARMC10, HSF2BP, IFT27, TMEM63A, GTF3A, EXT1, SAMD10, TCEANC2, MCPH1, COX6C, TRIM21, CNPY4, PDZD11, TCAF1, PSMB3, MVB12B, GNPDA1, RPP38, COL15A1, GPX4, YPEL1, KLF10, PTK2, AGPAT2, HOXB13, NDUFA11, PYM1, TMEM138, PIGP, MTIF3, FANK1, ZNF106, HAGH, FTL, YPEL3, RNF213, EXOC4, FBXL20, EIF3K, FYRD1, HINFP, PARP12, SNRPC, STK32B, PIK3IP1, FBLN5, NUP62, PKD1L2, TMT1A, RRAS2, ARL1, ASS1, ZNF875, SKP1, ZNF821, TM2D2, ADAT1, DNAJC19, COPG2, COL5A1, DNPH1, RAB5IF, KDSR, GSTM3, CIB1, CCDC122, NCOA4, NAA40, BLOC1S2, MR1, POLR3C, NDRG1, TGFBR2, MEIG1, KNOP1, SIX1, EEIG1, MARK3, SPOCD1, DCTPP1, SRD5A3, ACTG2, DPCD, FASTK, SDHAF4, KANSL3, BCL7C, HM13, UBA52, KLHL18, FBXO7, ENO2, KDELR3, TMEM254, PRSS23, NDUFS3, DNALI1, IFT20, ZFYVE26, SEC14L2, GPR157, RSRP1, TCTN2, LGALS3BP, APLP2, WIPI2, SUGCT, FZD7, FMC1, C18orf32, METTL2B, BRWD1, SMYD2, LYPLAL1, NPIPA1, UBE2L6, UNK, ZNF880, TLK2, FAM32A, ATP5PD, GTPBP2, NKX3-1, CNTROB, TRIM22, FAAP24, SEPHS2, PIGU, LOX, EXOSC2, PERP, TTLL1, PSPH, TMEM80, SCARB2, ATP6V0B, CHLSN, HS3ST3A1, TNFRSF10A, CPLANE2, TPM4, CSRP2, DAGLA, MGST3

Column: 41598_2025_16523_MOESM6_ESM.xlsx-Sheet16_Mix_Isoform__RNA-Gene_name
Genes (834): RAD9A, AKR1C2, B9D2, UQCC2, LGALS3BP, TSTD2, QDPR, WDSUB1, CCDC24, C12orf76, C1orf56, ANGPTL2, PTX3, MRPL22, TAGLN2, PTCHD4, NENF, CIZ1, TCF20, BTD, SLC31A1, IFTAP, DUSP2, SARS1, SAMHD1, SMIM11, C1QTNF6, CDH13, TNFRSF10A, FBXO42, ENDOV, TPTEP2-CSNK1E, PDSS2, ARHGAP31, SMAD7, BRMS1, MPZL1, SLC43A1, SRD5A3, LGALS3, KCTD17, PIP4P2, ATP5PD, BPHL, PYM1, DDX55, SLC25A12, KCNH1, GNPTAB, ZDHHC16, PIGZ, NUTM2E, BST2, TM7SF3, PRPSAP1, CMBL, UBAC1, TXNIP, GAMT, MCEE, PIGV, RILP, CAMLG, KAT7, TRIM21, TRIM69, NDUFA7, MT-ND4, CALCOCO1, UBE2L6, PDCD7, PDXP, PERP, ALDH7A1, SQSTM1, ACTMAP, BMERB1, NUTM2B, TMEM127, CAP1, PTK2B, ZNF83, RABL2B, NEU3, APOO, ZNF577, UPP1, ARID1B, POLR3C, CALHM2, PLEKHM3, PEX11A, DIS3L, LZIC, P2RX4, ACYP1, PROS1, CD63, CCDC122, EID2B, KDM5B, THEMIS2, COX10, EFNA4, ANXA9, CEP72, LLGL1, ISG15, ATRAID, STX3, HOXB7, HSF2BP, GAPDH, DTX3L, RSRP1, COX6C, ATP6V0B, AGPAT2, ACYP2, RTN3, KIF27, SH3BP4, WSB2, PAM, MRPL51, TMEM138, RIMOC1, ABCC5, IFI6, TRIM14, EZH1, HAX1, TLK2, HNMT, GSTK1, STK32C, VPS11, PMAIP1, FNDC3B, MARCKS, ENOSF1, NECAP2, DOP1B, GNPDA1, COL4A2, USF2, FBXO7, VPS52, BTN3A3, PATL1, TTLL1, ASCC1, IVNS1ABP, OCRL, TMEM91, HAGH, DYRK4, CAMK1D, KHK, DCTPP1, MAD2L2, CARS1, TRAPPC10, SRRD, IGFBP7, KANSL3, RAD51, CEBPB, SKP1, MRPL36, WDR55, TESK2, TYSND1, MRPS26, SOX9, AMIGO2, ENO2, MRPL18, GSTM3, HMGB1, HGSNAT, AKR1B10, TYW2, HMCES, METTL26, PIK3IP1, PCNX2, PDLIM7, ZNF79, COQ7, BTN3A2, PRKCE, ISCA1, GSTP1, EIF4G2, RCAN2, NIPAL3, COA1, FAM229B, ACAP1, TMEM183A, MAPRE2, ANAPC5, PSTK, C18orf32, COPG2, APLP2, ZNF106, DGLUCY, ZFYVE26, NHEJ1, UXT, TMT1A, CTNS, NOTCH2NLA, KIF9, ZC4H2, PHGDH, MFAP2, DTYMK, SPNS1, KDSR, SEC14L2, CALCRL, BLOC1S2, JCAD, PIM3, FAAP24, CPNE1, NUB1, MARK3, JUP, SUGCT, MTFMT, ELP5, CTDSPL, STK24, SOD1, NDUFA10, OCIAD2, TM9SF1, ATG10, FOS, KHDRBS3, RPL7, GSTM4, KIF3C, BTN2A2, MED19, MADCAM1, SESN2, ZNF880, APLP1, AGPAT4, CD47, ATOX1, FNDC4, TIMM8B, SOAT1, TMEM54, NDRG3, CENPS, ARL16, LOX, GNPAT, CUTA, PRSS23, MEX3A, TP53I3, FAM32A, PPIH, UROS, CELSR2, SEPHS2, GFOD2, COMMD9, UVSSA, SNRPC, MTX1, DDX60L, YKT6, DUSP3, RBM4B, TRIM25, IFI35, GLA, DNALI1, CAMKK1, TNPO3, VEGFA, MKNK1, HDLBP, PKD1L2, ABHD14A, RNF24, MARCHF4, SAP30BP, GM2A, POGK, PIPOX, TMEM167B, ZNF738, WHAMM, METTL16, PIGC, KLF10, PKIG, REPS1, NDUFS3, NDUFA11, CEP41, DNPH1, HOXC9, NAA40, NFS1, MGST3, CYP20A1, GNB5, REXO2, EXOSC2, TVP23C-CDRT4, ERGIC1, CARS2, ACP6, GARS1, PHAF1, BCL7C, RSPH3, SNRNP35, KNOP1, PIP4K2C, GTF3A, IFT22, MPP1, ZNF626, AIDA, CFL1, HSCB, TCFL5, GTPBP2, MGST2, TSLIG3C, DNASE1, YPEL1, ADCY3, NAAA, TMED5, PXMP4, RNPEPL1, NIF3L1, MIPEP, ADSS1, RILPL2, SURF6, PAM16, STOM, RRAS2, ORAI3, LRRC20, SPON2, DUSP18, RNF213, POLR2J3, MCPH1, NOD1, PSPH, NCAPH2, TMEM254, FTL, RAB2A, AKR1A1, PIGP, SIK2, PCNA, TUBB3, NUTM2A, TKFC, DOCK3, WIPI2, ACADVL, ITGBL1, IGF1R, ANXA2, DAGLA, COL5A1, PET100, SAMD10, LRRC23, HNRNPK, TRIP4, ZNF814, SERPINE1, GALM, NQO2, CYB561A3, MRPL9, RPL8, ATPAF1, KIF3B, TIPE3, PSMB8, TP53I13, PBX3, SGK1, TM2D2, STK32B, RTN4, ZKSCAN4, COL4A1, SLC5A3, SFXN1, SDHAF4, FZD7, PPP1R3E, SMYD4, E2F7, ZFP90, ZNF20, TRUB1, PLXND1, MYLIP, CCDC167, IGFBP3, CNPY4, MRPS11, RTF2, LHFPL2, MORN2, CLTA, SPCS1, FAHD2A, RNH1, TXNDC17, SCARB2, PHPT1, GBA1, RNF8, NPIPA3, TMEM106C, MROH1, NNMT, GPR157, NTPCR, FAXDC2, DDX5, COL15A1, HINFP, GCLM, FYRD1, PTGR1, ICAM3, DEGS1, TMEM116, SNAPIN, NUP62, DPCD, TGFB2, GPI, RPS13, EIF3K, PACC1, PLSCR1, LRTOMT, MLKL, RFC5, FRAT2, OSCP1, ZNF714, GLMP, SQOR, SEC61G, TMEM98, RAB3B, KLF11, CCZ1B, DNAJC12, EEIG1, FTH1, PSMG4, DKK3, SPR, MT-ND5, ANTXR1, WASHC3, DUT, LETMD1, EIF4EBP3, TAF9, FBXO6, SLC38A7, MEIG1, TPM1, TPM4, HMGN2, NTAN1, EXOC4, FUS, NOTCH2, ZNF250, NTMT1, RAB5IF, RHOA, VAMP4, UNK, REX1BD, RBX1, ASS1, SMIM14, TTC9C, UGP2, HOXB9, WLS, ALOX12, FBXL20, NPTXR, STN1, SOX4, SUMF2, CNN3, ARMC10, SLC35G1, ZNF506, C22orf39, AOPEP, CEP89, ARL6IP4, TMEM14B, LIMS3, SLC26A1, LIMS4, SCG5, BRWD1, SMARCAL1, PPP1R21, LARP6, GNS, PGAP4, TUBGCP4, C17orf75, AKR7A3, NUAK2, MRPL34, CIB1, MVB12B, IFITM10, BPNT1, LIN7B, MAST2, LHFPL6, CTSL, IFT27, EZR, MPPE1, HDHD3, MT-ND6, PPP1R11, ST7, ASTN2, KRT17, CENPP, RPP38, USP30, JMJD8, HS3ST3A1, COA5, MYCBP, NRBP1, EXT1, SLC6A8, PIGU, ALAS1, PDZD11, CPE, AGTRAP, TMEM143, STAT2, AZI2, SH3BP5, NR2F1, ZFPL1, DNASE2, PFDN5, FHL2, CKLF, CD9, SLC49A4, MAX, APOBEC3F, ALAD, POLR2G, LSM6, ZBED3, AK5, ANAPC16, NFIX, CDKN1A, B9D1, G0S2, HM13, ARL1, C3orf18, CCDC50, PARP10, CSRP2, SPDYE12, FN3K, COX5B, DDB2, SMYD2, TUSC3, ADRM1, ACADS, KLHL18, FGF2, SLC9B2, SHISA5, TRIM68, TTC39C, ADAM15, UTP15, RNF14, INHBA, CSNK1E, KRT7, TMEM80, TIMP1, ZNF875, LDHA, GLOD4, SERPINE2, ZNF528, TMEM244, ZNF821, SP110, IQSEC2, CEP19, IRF9, SLC20A1, UBA7, MINDY4, CISD3, ETV6, HLA-C, VPS39, SHFL, ANKH, KDELR3, SAT1, PDE6D, HILPDA, FAHD1, PTDSS1, TMEM219, MEST, ING5, ZNF337, COQ5, ARIH2, CLMP, NSD1, TCTN2, HELZ2, SOD2, PLPP5, NCOA4, FIS1, NPIPB2, DNAJC17, ERP29, CIAO2A, SNUPN, ISLR, SV2A, AP4B1, BCL2L13, YIPF4, ACOT8, RBBP4, LDAF1, SEC11C, RPA2, NPIPA1, DNAJC1, YPEL3, THOC3, NDRG1, DHX58, RAB3D, PNMA8A, PPP2R5C, PFN4, TSC22D3, AAMDC, APBA1, FBXO36, FBLN5, CLNS1A, TOR4A, GALNT16, MANBA, FANK1, NFE2L1, AQP11, TRIM22, CAB39L, SIX1, THOC7, STEEP1, LIAT1, PIERCE2, MR1, MTIF3, ETFBKMT, GCSH, CD59, APCDD1L, VDAC3, CHCHD2, METTL2B, RUFY3, HYKK, C1orf35, COA6, PSMB3, CBLN3, UVRAG, NPC1, MRPL23, ACTG1, UBXN8, GALK2, VDAC1, DECR1, LY6E, C17orf58, CNTROB, INVS, PPCS, C1orf53, PRKX, ERCC1, FBXW9, PODXL2, SPOCD1, ANKRD9, NRBF2, PTK2, UXS1, AMZ2, UTP6, GPX4, ADAT1, KRABD4, FIBCD1, ZZZ3, MARCHF5, LMO4, ACTG2, BSCL2, GYPC, ZNF254, LYRM9, LYPLAL1, ADAM12, TGFBR2, IFT20, POLH, TMPRSS5, CXCL16, DNAJC19, HOXB13, FN1, NIT2, TSHZ3, ZFP64, ALDH2, FBXO22, TMEM107, UCK2, TREX1, PLEKHF1, MAT2B, RNF114, ANKRD10, DYNLT1, ZNHIT1, SMIM29, CPLANE2, SYNRG, SLC2A10, PPP3CB, NKX3-1, LRP3, S100A13, UBA52, ARMC2, CHLSN, ATP5F1C, TMEM63A, GPR137B, PEX14, PML, FMC1, OXA1L, SH3RF3, VEGFC, CCDC80, APOL6, AP2S1, MLYCD, IFIT1, PIERCE1, TCEANC2, TMEM14A, FASTK, OAZ1, VMP1, LY96, MTHFD1, MBTPS1, MIMS2, MORN4, RETSAT, SUSD1, ZNF592, THBS4, TCAF1, EMC1, CXCR5, IRAK2, PARP12, CYB5D2, DPY30, B4GAT1
